Paper: PMC11067424
Gene lists read by software from the paper's tables and supplementary files (Rummagene). Names were converted to human gene symbols, whatever the organism studied; row order is not kept.

Column: sj-docx-2-ejo-10.1177_11206721231185808.docx-2-
Genes (13): PSMD1, RPS13, RPS15, RPS16, RPS17, RPS18, RPS19, RPS20, RPS21, RPS23, RPS24, RPS25, RPS5
